Gene lists read by software from the paper's tables and supplementary files (Rummagene). Names were converted to human gene symbols, whatever the organism studied; row order is not kept.

Genes (22): ABCA1, ANK2, CNTN4, COL1A2, COL27A1, COL5A1, DLC1, FLRT2, JAG1, JARID2, KCNK2, KCNMA1, KCNQ5, KIF1B, MYO10, NAV3, NFIB, PAPPA, PKD2, PTPRD, RYR3, ZFHX3
Column: fgene-03-00293.nxml--Gene_symbol
Caption: performed by using miRanda-mirSVR approach with previously described filtering criteria (Figure 1). There were 2,**4**  List of miRNA target genes and associated miRNAs in 38 significantly enriched pathwaysKCNQ5PKD2RYR3CNTN4JAG1KCNMA1COL1A2COL27A1COL5A1DLC1KIF1BABCA1ANK2FLRT2JARID2KCNK2MYO10NAV3NFIBPAPPAPTPRDZFHX3

Paper: PMC3524550
